Paper: PMC10155342
Gene lists read by software from the paper's tables and supplementary files (Rummagene). Names were converted to human gene symbols, whatever the organism studied; row order is not kept.

Column: 13023_2023_Article_2706.nxml--Mutated_gene
Caption: Table **2**  Mutated genes in 17 patients with COMAJBTS23forme fruste of JBTSJBTS4Variant A-TJBTS9PTBHSJBTS28JBTS6TUBA1A-associated brain malformation
Genes (9): MKS1, SUFU, ATM, TUBA1A, KIAA0586, LAMA1, CC2D2A, TMEM67, NPHP1

Column: 13023_2023_Article_2706.nxml--Clinical_condition
Caption: Table **2**  Mutated genes in 17 patients with COMAJBTS23forme fruste of JBTSJBTS4Variant A-TJBTS9PTBHSJBTS28JBTS6TUBA1A-associated brain malformation
Genes (7): NPHP1, TUBA1A, CC2D2A, MKS1, LAMA1, TMEM67, KIAA0586
